Paper: PMC7912858
Source: Rummagene, which extracts columns of genes from supplementary tables. Genes are given as human symbols even where the study used another organism, and not in the table's order.

Column: animals-11-00366.nxml--GENE_CHR
Caption: SNPs as belonging to the selected genes and specified in the annotation column of **Table 2**  SNPs resulted significantly different in frequency in the two tail of the deregressed EBVs for SCS as calculated with Wilcoxon-Mann-Whitney (WMW) test. The SNP resulted significantly associated with the phenotype with the Heteroscedastic Effects regression Mode (HEM) and the multiple gene approach (MG) are also reported together with the SNP effectPTX3 1CXCR1JCHAINDCKTLR4NOD2MBL2MBL1 1M-SAA3.2
Genes (7): CXCR1, CXCR2, DCK, JCHAIN, MBL2, NOD2, TLR4
